Paper: PMC10193171
Source: Rummagene, which extracts columns of genes from supplementary tables. Genes are given as human symbols even where the study used another organism, and not in the table's order.

Column: mmc2.xlsx-SUP_table1_MT_REV-Oct4-hKEpC_H3K27me3_DP_and_B
Caption: epigenetic modifications: the activity-related histone modification H3K4me3 and the suppressive polycomb-related histone modification H3K27me3 (**Table S1**)  Table S1. Histone modified genes identified by ChIP-seq analysis
Genes (682): ABCA3, ABCC9, ABR, ABTB3, ACOXL, ACTA1, ACVRL1, ADAMTS8, ADAP1, ADCY5, ADCY8, ADCYAP1, ADD2, ADGRB1, ADM2, ADRA1D, ADRA2A, AGAP2, AGBL4, AJM1, ALDH1A2, ALX1, ALX3, ALX4, AMER2, AMN, ANK3, ANKRD34B, ANKRD63, ANKRD7, APC2, AQP5, ARB2A, ARHGDIG, ARHGEF1, ARHGEF3, ARHGEF4, ARID3C, ARMCX1, ARPP21, ATOH1, ATOH8, ATP12A, ATP6V1C2, ATP8B1, AUTS2, AVPR1A, B3GNT5, B3GNT7, B4GALNT1, BAIAP3, BARHL1, BARHL2, BARX1, BCAN, BCL2L11, BEGAIN, BEND4, BHLHE23, BHLHE41, BHMT, BLK, BNC1, BRAF, BTBD10, BTNL9, BUB3, C14orf39, C19orf25, C1QL1, C2CD4D, C3orf70, CA10, CA4, CA7, CABP7, CALY, CASKIN1, CATSPERZ, CBX4, CBX8, CCNA1, CCND2, CD24, CD70, CD8A, CDC37, CDH22, CDH3, CDK5R2, CDK6, CDO1, CDS1, CDX2, CECR2, CELF4, CERKL, CFAP92, CFAP97D2, CHAT, CHMP6, CHN2, CHRNA3, CLDN7, CLIC6, CLP1, CLVS2, CLYBL, CNIH3, CNPY1, CNR1, COL2A1, COL4A1, COL4A2, COL6A2, COL9A3, COMP, COX19, CPLX1, CPVL, CPXM1, CR1, CR2, CRACDL, CRLF1, CRMP1, CROCC, CRTAC1, CRYBA2, CRYL1, CTXND1, CUX2, CWH43, CXCL12, CYGB, CYP26A1, CYP26B1, CYP26C1, CYP3A7, CYP3A7-CYP3A51P, CYS1, DBX1, DLGAP4, DLX4, DLX5, DLX6, DMGDH, DMRT2, DMRTA2, DNAH11, DNAI3, DPYSL5, DRGX, DSCAML1, DUOX1, DUOX2, DUOXA2, EBF1, EBF2, EBF3, EFCC1, EFNA3, EFS, EGFLAM, EGR3, EIF2S3B, ELAVL2, EMX1, EN1, EN2, ENTPD2, EPAS1, EPB41L3, EPB41L4A, ERBB4, ERCC8, ESPN, ESRP1, EVX1, EVX2, EXOC3L4, EYA4, F7, FAM107A, FAM110C, FAM149A, FAM163A, FAM181B, FAM43B, FBN2, FBN3, FEV, FEZF1, FEZF2, FGF5, FGF8, FGF9, FHIT, FLRT2, FLT1, FMNL1, FOXA1, FOXB1, FOXB2, FOXD2, FOXD3, FOXD4, FOXE1, FOXF1, FOXF2, FOXG1, FOXJ1, FOXL2, FOXL2NB, FOXP2, FSTL4, GABRA3, GABRA4, GABRB1, GABRD, GALR2, GATA2, GATA3, GATA4, GATA5, GATA6, GBX1, GBX2, GCGR, GDF10, GDF7, GFI1, GFRA1, GFRA2, GFRA4, GIPC2, GIPC3, GJB6, GLRA3, GNAL, GOSR1, GPR25, GPR88, GPRIN2, GREB1L, GRID1, GRIK3, GRIN2C, GRIN3A, GRM1, GRM4, GRM5, GRM8, GSC, GSC2, GSX1, GSX2, HACE1, HAND1, HAS1, HBM, HDLBP, HECW1, HELT, HEPHL1, HES2, HES3, HEY2, HHEX, HJV, HMX2, HMX3, HOOK2, HOPX, HOXA11, HOXA13, HOXC12, HOXC13, HOXD13, HS3ST3A1, HTR7, IDUA, IFNL3, IGF2BP1, IGFBP5, IGFL4, IGSF11, IGSF21, IKZF3, IL20RA, IL7, INHBB, INSM1, IQSEC1, IRF4, IRX4, ISLR2, ITGBL1, ITPKA, JPH3, KANK3, KCNA1, KCNA4, KCNA7, KCNAB1, KCNC1, KCNC2, KCNC4, KCNH3, KCNH4, KCNJ6, KCNK10, KCNK12, KCNK3, KCNK4, KCNN1, KDF1, KIAA1217, KIF5C, KIRREL2, KISS1R, KLF14, KLHDC8A, KLHL14, L1TD1, LAD1, LBX1, LCNL1, LEPR, LGI3, LGR6, LHCGR, LHX2, LHX3, LHX4, LHX5, LHX6, LHX8, LIMS2, LIN28B, LINGO1, LKAAEAR1, LMF1, LMTK3, LMX1B, LONRF2, LPAR3, LPL, LRAT, LRFN1, LRRC71, LTK, LYL1, MAFA, MALRD1, MARK4, MARVELD3, MAST1, MCF2L2, MCIDAS, MCOLN2, MCOLN3, MECOM, MED4, MEIOC, MEOX1, MEOX2, MGAT4C, MKX, MLNR, MMP25, MMP9, MNX1, MOGAT3, MSH2, MSX1, MT-ATP6, MT-ATP8, MT-CO1, MT-CO2, MT-CO3, MT-CYB, MT-ND3, MT-ND4, MT-ND4L, MT-ND5, MT-ND6, MYL3, MYO5B, MYRIP, NAE1, NAGS, NAT16, NAV3, NEFH, NEFM, NEK11, NETO1, NEURL1, NEUROD1, NEUROD2, NHLH2, NKAIN4, NKPD1, NKX1-1, NKX1-2, NKX2-1, NKX2-2, NKX2-3, NKX2-4, NKX3-2, NKX6-1, NODAL, NOTO, NOTUM, NOVA2, NPAS1, NPAS3, NPBWR1, NPHS1, NPR1, NPTX1, NPY, NPY1R, NPY5R, NR2E1, NR4A2, NR5A2, NRIP3, NRN1, NRXN2, NTNG2, NWD2, NXPH1, OCRL, OLIG1, OLIG2, OLIG3, ONECUT1, ONECUT2, ONECUT3, OPRL1, OSBP2, OSTM1, OTOP1, OTP, OTX2, OVOL1, OVOL2, PARM1, PAX2, PAX5, PAX6, PAX8, PAX9, PCDH10, PCDH11X, PCDH17, PCDH8, PDE10A, PDE4A, PDGFB, PDGFRA, PDIA2, PDX1, PHACTR1, PHOX2A, PHOX2B, PHPT1, PITX1, PLCB2, PLEKHD1, PLEKHG4B, PLXNC1, POU3F3, POU4F1, POU4F3, PPP1R16B, PRAC2, PRCD, PRDM12, PRDM13, PRDM14, PRDM6, PRDM8, PRG4, PROK2, PRR35, PRRT4, PRRX1, PSD2, PSMG4, PTF1A, PTH1R, PTH2R, PYY, RAB3IP, RAB6D, RABGAP1L, RAD21L1, RALYL, RASGRP2, RASL10A, RASSF10, RASSF5, RAX, RBPMS, REDIC1, RFX3, RFX4, RGCC, RGS11, RGS17, RGS19, RHOU, RIMKLA, RIMS4, RIPK4, RNF180, RNF220, ROBO3, RORA, RORB, RPRML, RSPO2, RTBDN, RTN4RL1, RTN4RL2, S1PR5, SATB1, SCGB3A1, SCRT1, SCTR, SELENOV, SEMA6A, SEMA7A, SFMBT2, SFTPC, SH3RF3, SHANK1, SHE, SHH, SHISA2, SHISA7, SIM2, SIX2, SIX3, SIX6, SKIDA1, SKOR1, SKOR2, SLC13A3, SLC15A1, SLC17A6, SLC17A7, SLC18A2, SLC18A3, SLC27A6, SLC2A13, SLC30A2, SLC30A3, SLC35D3, SLC4A10, SLC4A4, SLC6A5, SLC7A10, SLCO2B1, SLITRK5, SMTNL2, SNAP91, SOX1, SOX14, SOX17, SOX2, SOX21, SOX6, SOX8, SP5, SP8, SP9, SPAG6, SPOCK2, SPON2, SPTBN4, SRP68, SRSF5, SSPN, STON1-GTF2A1L, STOX2, STRIP1, STXBP5L, SULT1A1, SUPT3H, SUSD5, SVOP, SYT15, SYT2, SYT6, TAC1, TACSTD2, TAFA2, TAL1, TBC1D30, TBC1D4, TBC1D5, TBR1, TBX20, TBX4, TCF24, TCHH, TDRD10, TESC, THBD, THBS4, TLX2, TLX3, TMC2, TMC5, TMEM132E, TMEM163, TMEM200B, TMEM200C, TMEM235, TMEM271, TMEM45B, TNFAIP8, TNFRSF21, TNKS, TOX, TPBGL, TRH, TRHDE, TRIL, TRIM36, TRIM67, TRIM71, TSPAN31, TTC6, TUBB2B, UCP1, UNCX, USP6, UTS2R, VAX1, VENTX, VGLL2, VSX1, VSX2, VWA5B2, WDR86, WIF1, WIPF3, WNT1, WNT10A, WNT5B, WNT6, WNT7A, YBX2, YIF1B, YPEL4, ZACN, ZBED4, ZBTB16, ZBTB7C, ZFAT, ZFHX3, ZFP37, ZFPM2, ZIC1, ZIC2, ZIC4, ZIC5, ZNF232, ZNF365, ZNF462, ZNF469, ZNF503, ZNF511-PRAP1, ZNF536, ZNF804B, ZPBP2, ZSWIM5

Column: mmc2.xlsx-SUP_table1_MT_REV-Oct4-hKEpC_H3K4me3_H3K4me27
Genes (257): ABR, ACOXL, ADCY5, ADRA2A, AGAP2, AJM1, ALDH1A2, ALX4, ANK3, ANKRD34B, ANKRD63, ANKRD7, ARB2A, ARHGEF1, ARHGEF3, ARHGEF4, ARID3C, ATOH8, ATP12A, ATP6V1C2, ATP8B1, AUTS2, B3GNT5, B3GNT7, BCL2L11, BEND4, BHLHE41, BNC1, BRAF, BTBD10, C19orf25, C3orf70, CA10, CALY, CBX8, CCNA1, CD24, CD70, CDC37, CDK5R2, CDK6, CDS1, CECR2, CELF4, CFAP92, CFAP97D2, CHMP6, CLYBL, CNIH3, CNR1, COL2A1, COL4A1, COL4A2, COX19, CROCC, CRYBA2, CRYL1, CTXND1, CYP26B1, CYP3A7, CYP3A7-CYP3A51P, DLGAP4, DMGDH, DPYSL5, EFCC1, EFNA3, EGR3, EIF2S3B, EPAS1, EPB41L3, EPB41L4A, ERBB4, ERCC8, FGF8, FGF9, FHIT, FLRT2, FLT1, FOXD3, GABRA3, GATA2, GATA3, GDF7, GFI1, GIPC2, GLRA3, GNAL, GOSR1, GPRIN2, GRM8, GSC, HACE1, HBM, HDLBP, HEPHL1, HEY2, HJV, HMX2, HMX3, HOOK2, HOXD13, IDUA, IL20RA, IL7, IQSEC1, ITGBL1, KCNC4, KCNH3, KCNK4, KDF1, KLHDC8A, KLHL14, LEPR, LGR6, LHCGR, LHX2, LHX4, LHX6, LINGO1, LMF1, MAFA, MALRD1, MARK4, MCF2L2, MCOLN2, MECOM, MED4, MEIOC, MGAT4C, MMP25, MNX1, MSH2, MSX1, MT-ATP6, MT-ATP8, MT-CO1, MT-CO2, MT-CO3, MT-CYB, MT-ND1, MT-ND2, MT-ND3, MT-ND4, MT-ND4L, MT-ND5, MT-ND6, MYL3, MYO5B, NAE1, NAGS, NEFH, NEK11, NEURL1, NHLH2, NKAIN4, NKX3-2, NKX6-1, NPTX1, NPY1R, NR4A2, NRIP3, NTNG2, NWD2, OPRL1, OSTM1, OTP, OVOL2, PAX2, PAX6, PCDH10, PCDH11X, PCDH8, PDE10A, PLCB2, PLXNC1, PPP1R16B, PRDM13, PRDM6, PRDM8, PTH1R, PTH2R, RAB3IP, RABGAP1L, RAD21L1, RASGRP2, RBPMS, REDIC1, RFX3, RGCC, RGS17, RHOU, RNF180, RORA, RPRML, RSPO2, RTN4RL1, RTN4RL2, SATB1, SCRT1, SEMA6A, SH3RF3, SHANK1, SHE, SKIDA1, SLC2A13, SLC35D3, SLC4A10, SLC4A4, SLITRK5, SNAP91, SOX6, SP8, SP9, SPAG6, SPTBN4, SRSF5, SSPN, STON1-GTF2A1L, STRIP1, STXBP5L, SVOP, TAFA2, TAL1, TBC1D30, TBC1D4, TBC1D5, TCHH, TDRD10, TESC, THBS4, TMC5, TMEM200B, TNFAIP8, TNFRSF21, TNKS, TOX, TRHDE, TRIL, TRIM36, TRIM71, TSPAN31, TUBB2B, UCP1, VSX2, WDR86, WNT5B, ZACN, ZBTB16, ZBTB7C, ZFAT, ZFHX3, ZFPM2, ZIC1, ZNF232, ZNF503, ZNF511-PRAP1, ZSWIM5
